Paper: PMC12764167 (part 3 of 4)
Source: Rummagene, which extracts columns of genes from supplementary tables. Genes are given as human symbols even where the study used another organism, and not in the table's order.

Column: 12944_2025_2797_MOESM2_ESM.xlsx-Table_S28-Unnamed_1
Genes (592): ABCC6, ABCD4, ABHD14B, ACP2, ACYP1, ADARB1, ADAT2, ADGRG6, ADK, AGBL2, AIG1, ALAS1, ALG10B, AMFR, AMN, AMZ2, ANKRD9, AP3M1, AP5B1, APH1B, APLNR, AREL1, ARFGAP2, ARHGAP1, ARHGEF3, ARL2, ARL5C, ARPC3, ARPC5L, ARSG, ARVCF, ASCC3, ASCL1, ASTN2, ATG2A, ATOH8, ATP1B1, AVPR1B, BAD, BANF1, BAP1, BATF2, BBS1, BBS2, BCAP29, BCL11A, BCL6, BEND4, BEST1, BLOC1S2, BMERB1, BRMS1, BRPF1, BTBD18, C11orf86, C12orf43, C12orf76, C1QTNF4, C2orf68, CAMK1D, CAMKK2, CAND2, CAPN1, CAPN13, CARD19, CASC3, CATSPER1, CATSPERH, CATSPERZ, CBLL1, CCDC117, CCDC63, CCDC66, CCDC73, CCDC85B, CCDC92, CCNH, CCR7, CCS, CD248, CD302, CD40, CD8A, CD8B, CDC123, CDC42BPB, CDC42BPG, CDC42EP2, CDC6, CDCA5, CDH18, CDK12, CELF1, CEP97, CES5A, CETN3, CFL1, CHCHD1, CHEK2, CHMP3, CHUK, CIAO2A, CKB, CKS1B, CLYBL, CMPK1, CMSS1, CNIH2, CNOT12, CNP, COG5, COL6A2, COMT, COMTD1, COQ5, CPN1, CPNE8, CSF3, CTSF, CTSW, CUL3, CWF19L1, DAGLA, DAPK2, DCAF4L1, DCC, DDB2, DDO, DENND1A, DEPDC1B, DGCR6L, DGCR8, DIMT1, DLD, DLST, DNAH1, DNAH10, DNAJC4, DNMBP, DNTTIP1, DOCK9, DPF2, DPP3, DPT, DPY30, DUS4L, DUSP29, EFEMP2, EHBP1L1, EIF2B1, EIF2B2, EIF3M, EIF4E3, EIF5, ELMO2, ELOVL7, ERBB2, ERC2, ERCC8, ERLIN1, EXT1, FAAH, FADS1, FADS2, FAM120A, FAM120AOS, FAM180B, FAM20A, FAM216A, FAM89B, FARP1, FAU, FBXL17, FBXL22, FCF1, FEN1, FERMT3, FES, FGF1, FIBP, FKBP10, FLRT1, FNBP4, FOLH1, FOS, FOSL1, FOXD2, FOXE3, FOXP1, FRMD8, FUCA2, FURIN, GABRA1, GABRA6, GABRG2, GAL3ST3, GALNT10, GAPVD1, GAST, GFM1, GGCX, GIT2, GJD3, GLT8D1, GLTP, GLYCTK, GNAO1, GNB1L, GNL3, GNLY, GOLGA1, GPN3, GPR22, GPR27, GRIA1, GRIK2, GRK2, GRM8, GSDMA, GSDMB, GTF3C6, GXYLT2, HARBI1, HBP1, HDDC3, HERC1, HIF1AN, HIVEP2, HMHB1, HSCB, HSP90AA1, HSPA5, HTR1A, HVCN1, HYAL2, IKZF3, IMMT, IMPG2, INPP4B, INSL4, IPO11, IRAK2, ISCA2, ITGB2, ITGB6, ITIH1, ITIH3, ITIH4, KAT6B, KBTBD4, KCNC1, KCNK7, KCTD16, KDM2B, KDM3A, KIAA0825, KIF2A, KLHL22, KNCN, KRCC1, KREMEN1, LACTB2, LBH, LHX2, LNP1, LPP, LPXN, LRFN4, LRMDA, LRP4, LRRC55, LRRN3, LTBP2, LTBP3, LXN, LY75, MACROD1, MADD, MAJIN, MAML3, MAN2A2, MAP3K11, MAPKAP1, MARK3, MASP1, MED15, MED19, MED24, MEF2C, MEMO1, MGST2, MIEN1, MKRN2, MLF1, MLH3, MRPL35, MRPL49, MSL1, MTA2, MTCH2, MUS81, MUSTN1, MVB12B, MYBPC3, MYH11, MYRF, NAA15, NCOA2, NCOA5, NDE1, NDUFAF2, NDUFC1, NDUFS3, NEGR1, NEK6, NEK9, NFKBIZ, NINJ1, NIT2, NLRC4, NPAS4, NPC2, NPIPA1, NPIPA5, NR1D1, NR1H3, NR3C1, NR5A1, NR6A1, NT5DC2, NUCKS1, NUDT21, NUDT5, NUP160, NXPE3, NYAP2, OASL, OGFOD1, OLFM4, OLFML2A, OR4A47, ORAI1, ORMDL3, OVOL1, P2RX3, P2RX4, P2RX7, P3H4, PACS1, PACSIN3, PBRM1, PBX3, PC, PCDH8, PCLO, PCNP, PCNX3, PDCD7, PDXDC1, PDZK1IP1, PELI3, PEX3, PGAP3, PGF, PHF2, PHF7, PIK3CG, PIK3R1, PITPNB, PKD2L1, PLCB3, PLGLB1, PM20D1, POFUT2, POLA2, POP5, PPARG, PPM1M, PPP1CC, PPP1R14B, PPP2R5B, PPP6C, PPTC7, PRDX5, PRG2, PRKAR2B, PROK2, PROX2, PRRG4, PSEN1, PSMB7, PSMC3, PSMD3, PSMD9, PTPMT1, PTPRD, PTPRJ, PTTG1IP, PTX3, QSER1, QTMAN, RAB1B, RAB29, RAB3IL1, RAB8B, RABEPK, RAD9B, RAF1, RANBP1, RAPGEFL1, RAPSN, RARA, RARB, RARRES1, RASSF1, RBM14, RBM14-RBM4, RBM4, RBM4B, RBMS1, RCCD1, RCE1, RCOR1, REEP1, RELA, REV3L, RFLNA, RFT1, RGPD1, RHOD, RHOF, RIN1, RMND5A, RNASEH2C, RNF103, RNF103-CHMP3, RNF113B, RNF180, RNF181, RPF2, RPL29, RPL35, RPS6KA4, RPS6KL1, RRN3, RSRC1, RTL10, RTN4R, RTP2, SAAL1, SAMD8, SART1, SCAI, SCOC, SCYL1, SEC61A2, SEMA3G, SENP7, SERGEF, SERPING1, SETD1B, SETD5, SF3B2, SFMBT1, SFT2D2, SGCZ, SHOX2, SIPA1, SLC16A6, SLC19A1, SLC25A45, SLC29A2, SLC30A6, SLC30A9, SLC39A13, SLC41A1, SLC45A3, SLC60A1, SLC60A2, SLC71A2, SLF1, SLX9, SMARCE1, SNX1, SNX21, SNX32, SORCS3, SPAST, SPCS1, SPDYC, SPG21, SPI1, SPMAP1, SRGAP2, SRGAP3, SSRP1, ST3GAL5, STIL, STIMATE, STK24, SUGT1, SYS1, SYVN1, TAL1, TANGO2, TASOR, TCTN1, TCTN2, TFG, THRA, THUMPD3, TIGD3, TIMM10, TKT, TLR9, TM9SF2, TMED10, TMEM106B, TMEM150A, TMEM151A, TMEM161B, TMEM258, TMEM33, TMEM40, TMEM45A, TMX2, TNNC2, TOMM70, TOP2A, TOP6BL, TPM1, TPRG1, TRAF3, TRAF3IP2, TRAPPC10, TRHDE, TRIM32, TRIP4, TRMT10C, TRMT112, TRMT2A, TRPM2, TRPT1, TRPV4, TSEN2, TTC27, TTC28, TTLL3, TUSC2, TWF2, UCP1, UPF2, UQCC5, USP3, USP38, USP39, VAMP8, VDAC2, VEPH1, VPS29, VPS51, VRK2, VRTN, VTA1, WDR38, WDR82, WFDC3, WIPI1, WT1, XBP1, XCL2, XDH, YIF1A, YIPF4, YIPF5, YLPM1, YPEL5, ZC2HC1C, ZDHHC24, ZDHHC5, ZDHHC8, ZFP91, ZFPL1, ZNF423, ZNF484, ZNF503, ZNF664, ZNF74, ZNHIT2, ZNRD2, ZSWIM6, ZSWIM8

Column: 12944_2025_2797_MOESM2_ESM.xlsx-Table_S28-Unnamed_8
Genes (592): ABCC6, ABCD4, ABHD14B, ACP2, ACYP1, ADARB1, ADAT2, ADGRG6, ADK, AGBL2, AIG1, ALAS1, ALG10B, AMFR, AMN, AMZ2, ANKRD9, AP3M1, AP5B1, APH1B, APLNR, AREL1, ARFGAP2, ARHGAP1, ARHGEF3, ARL2, ARL5C, ARPC3, ARPC5L, ARSG, ARVCF, ASCC3, ASCL1, ASTN2, ATG2A, ATOH8, ATP1B1, AVPR1B, BAD, BANF1, BAP1, BATF2, BBS1, BBS2, BCAP29, BCL11A, BCL6, BEND4, BEST1, BLOC1S2, BMERB1, BRMS1, BRPF1, BTBD18, C11orf86, C12orf43, C12orf76, C1QTNF4, C2orf68, CAMK1D, CAMKK2, CAND2, CAPN1, CAPN13, CARD19, CASC3, CATSPER1, CATSPERH, CATSPERZ, CBLL1, CCDC117, CCDC63, CCDC66, CCDC73, CCDC85B, CCDC92, CCNH, CCR7, CCS, CD248, CD302, CD40, CD8A, CD8B, CDC123, CDC42BPB, CDC42BPG, CDC42EP2, CDC6, CDCA5, CDH18, CDK12, CELF1, CEP97, CES5A, CETN3, CFL1, CHCHD1, CHEK2, CHMP3, CHUK, CIAO2A, CKB, CLYBL, CMPK1, CMSS1, CNIH2, CNOT12, CNP, COG5, COL6A2, COMT, COMTD1, COQ5, CPN1, CPNE8, CSF3, CTSF, CTSW, CUL3, CWF19L1, DAGLA, DAPK2, DCAF4L1, DCC, DDB2, DDO, DENND1A, DEPDC1B, DGCR6L, DGCR8, DIMT1, DLD, DLST, DNAH1, DNAH10, DNAJC4, DNMBP, DNTTIP1, DOCK9, DPF2, DPP3, DPT, DPY30, DUS4L, DUSP29, EFEMP2, EHBP1L1, EIF2B1, EIF2B2, EIF3M, EIF4E3, EIF5, ELMO2, ELOVL7, ERBB2, ERC2, ERCC8, ERLIN1, EXT1, FAAH, FADS1, FADS2, FAM120A, FAM120AOS, FAM180B, FAM20A, FAM216A, FAM89B, FARP1, FAU, FBXL17, FBXL22, FCF1, FEN1, FERMT3, FES, FGF1, FIBP, FKBP10, FLRT1, FNBP4, FNDC3A, FOLH1, FOS, FOSL1, FOXD2, FOXE3, FOXP1, FRMD8, FUCA2, FURIN, GABRA1, GABRA6, GABRG2, GAL3ST3, GALNT10, GAPVD1, GAST, GFM1, GGCX, GIT2, GJD3, GLT8D1, GLTP, GLYCTK, GNAO1, GNB1L, GNL3, GNLY, GOLGA1, GPN3, GPR22, GPR27, GRIA1, GRIK2, GRK2, GRM8, GSDMA, GSDMB, GTF3C6, GXYLT2, HARBI1, HBP1, HDDC3, HERC1, HIF1AN, HIVEP2, HMHB1, HSCB, HSP90AA1, HSPA5, HTR1A, HVCN1, HYAL2, IKZF3, IMMT, IMPG2, INPP4B, INSL4, IPO11, IRAK2, ISCA2, ITGB2, ITGB6, ITIH1, ITIH3, ITIH4, KAT6B, KBTBD4, KCNC1, KCNK7, KCTD16, KDM2B, KDM3A, KIAA0825, KIF2A, KLHL22, KNCN, KRCC1, KREMEN1, LACTB2, LBH, LHX2, LNP1, LPP, LPXN, LRFN4, LRMDA, LRP4, LRRC55, LRRN3, LTBP2, LTBP3, LXN, LY75, MACROD1, MADD, MAJIN, MAML3, MAN2A2, MAP3K11, MAPKAP1, MARK3, MASP1, MED15, MED19, MED24, MEF2C, MEMO1, MGST2, MIEN1, MKRN2, MLF1, MLH3, MRPL35, MRPL49, MSL1, MTA2, MTCH2, MUS81, MUSTN1, MVB12B, MYBPC3, MYH11, MYRF, NAA15, NCOA2, NCOA5, NDE1, NDUFAF2, NDUFC1, NDUFS3, NEGR1, NEK6, NEK9, NFKBIZ, NINJ1, NIT2, NLRC4, NPAS4, NPC2, NPIPA1, NPIPA5, NR1D1, NR1H3, NR3C1, NR5A1, NR6A1, NT5DC2, NUCKS1, NUDT21, NUDT5, NUP160, NXPE3, NYAP2, OASL, OGFOD1, OLFM4, OLFML2A, OR4A47, ORAI1, ORMDL3, OVOL1, P2RX3, P2RX4, P2RX7, P3H4, PACS1, PACSIN3, PBRM1, PBX3, PC, PCDH8, PCLO, PCNP, PCNX3, PDCD7, PDXDC1, PDZK1IP1, PELI3, PEX3, PGAP3, PGF, PHF2, PHF7, PIK3CG, PIK3R1, PITPNB, PKD2L1, PLCB3, PLGLB1, PM20D1, POFUT2, POLA2, POP5, PPARG, PPM1M, PPP1CC, PPP1R14B, PPP2R5B, PPP6C, PPTC7, PRDX5, PRG2, PRKAR2B, PROK2, PROX2, PRRG4, PSEN1, PSMB7, PSMC3, PSMD3, PSMD9, PTPMT1, PTPRD, PTPRJ, PTTG1IP, PTX3, QSER1, QTMAN, RAB1B, RAB29, RAB3IL1, RAB8B, RABEPK, RAD9B, RAF1, RANBP1, RAPGEFL1, RAPSN, RARA, RARB, RARRES1, RASSF1, RBM14, RBM14-RBM4, RBM4, RBM4B, RBMS1, RCCD1, RCE1, RCOR1, REEP1, RELA, REV3L, RFLNA, RFT1, RGPD1, RHOD, RHOF, RIN1, RMND5A, RNASEH2C, RNF103, RNF103-CHMP3, RNF113B, RNF180, RNF181, RPF2, RPL29, RPL35, RPS6KA4, RPS6KL1, RRN3, RSRC1, RTL10, RTN4R, RTP2, SAAL1, SAMD8, SART1, SCAI, SCOC, SCYL1, SEC61A2, SEMA3G, SENP7, SERGEF, SERPING1, SETD1B, SETD5, SF3B2, SFMBT1, SFT2D2, SGCZ, SHOX2, SIPA1, SLC16A6, SLC19A1, SLC25A45, SLC29A2, SLC30A6, SLC30A9, SLC39A13, SLC41A1, SLC45A3, SLC60A1, SLC60A2, SLC71A2, SLF1, SLX9, SMARCE1, SNX1, SNX21, SNX32, SORCS3, SPAST, SPCS1, SPDYC, SPG21, SPI1, SPMAP1, SRGAP2, SRGAP3, SSRP1, ST3GAL5, STIL, STIMATE, STK24, SUGT1, SYS1, SYVN1, TAL1, TANGO2, TASOR, TCTN1, TCTN2, TFG, THRA, THUMPD3, TIGD3, TIMM10, TKT, TLR9, TM9SF2, TMED10, TMEM106B, TMEM150A, TMEM151A, TMEM161B, TMEM258, TMEM33, TMEM40, TMEM45A, TMX2, TNNC2, TOMM70, TOP2A, TOP6BL, TPM1, TPRG1, TRAF3, TRAF3IP2, TRAPPC10, TRHDE, TRIM32, TRIP4, TRMT10C, TRMT112, TRMT2A, TRPM2, TRPT1, TRPV4, TSEN2, TTC27, TTC28, TTLL3, TUSC2, TWF2, UCP1, UPF2, UQCC5, USP3, USP38, USP39, VAMP8, VDAC2, VEPH1, VPS29, VPS51, VRK2, VRTN, VTA1, WDR38, WDR82, WFDC3, WIPI1, WT1, XBP1, XCL2, XDH, YIF1A, YIPF4, YIPF5, YLPM1, YPEL5, ZC2HC1C, ZDHHC24, ZDHHC5, ZDHHC8, ZFP91, ZFPL1, ZNF423, ZNF484, ZNF503, ZNF664, ZNF74, ZNHIT2, ZNRD2, ZSWIM6, ZSWIM8

Column: 12944_2025_2797_MOESM2_ESM.xlsx-Table_S29-Genes_mapped_to_candidate_SNPs_within_loci_conjunctionally_associated_with_SZ_and_HDL-C
Genes (1706): AAAS, AAGAB, ABCB10, ABCB9, ABCC8, ABCD4, ABHD14B, ABHD15, ACACB, ACAD8, ACBD4, ACD, ACHE, ACO2, ACP2, ACP5, ACSF3, ACSS2, ACYP1, ACYP2, ADAM10, ADAMTS7, ADAMTSL3, ADAMTSL4, ADCK2, ADSS2, AFF1, AGFG2, AGK, AHCY, AHSG, AKAP13, AKIRIN1, AKT3, ALAS1, ALDH16A1, ALDH1L2, ALDH2, ALDH5A1, ALDOA, ALG10B, ALKBH5, ALPK3, AMBRA1, AMHR2, AMIGO3, AMN, AMT, ANAPC7, ANGPTL8, ANKDD1B, ANKFY1, ANKRD13A, ANKRD13B, ANKRD31, ANKRD45, ANKRD6, ANP32E, AP1B1, AP1S1, AP2A1, AP2B1, AP3B2, AP5B1, APEH, APH1A, APOF, AQP5, AQP6, AREL1, ARFGAP2, ARHGAP1, ARHGAP27, ARID3B, ARID5B, ARIH2, ARL14EP, ARL17A, ARL17B, ARL2, ARL5C, ARL6IP4, ARMC2, ARMC5, ARMH1, ARNT, ARPC3, ARPP19, ARRDC5, ARTN, ARVCF, ASCC2, ASF1A, ASIC1, ASPHD1, ATAD5, ATF1, ATF7, ATF7-NPFF, ATF7IP, ATG13, ATOSA, ATP13A1, ATP23, ATP2A1, ATP2A2, ATP2A3, ATP4B, ATP5F1B, ATP5MC1, ATP5MC2, ATP5ME, ATP6V0A2, ATP6V0B, ATP6V0D1, ATP6V1B2, ATP8B2, ATPAF2, ATRIP, ATXN2L, ATXN7, AZIN1, B3GALNT1, B3GAT1, B3GNT4, B4GALNT1, B4GALT2, B4GAT1, BABAM2, BACH2, BAD, BANF1, BANK1, BAP1, BARD1, BARHL2, BAZ2A, BBS1, BBS5, BCAT2, BCKDK, BCL7C, BDH2, BDNF, BIN2, BLMH, BMP8A, BOLA2, BORCS8, BRAF, BRK1, BRMS1, BRPF1, BTBD1, BTBD7, BZW1, C11orf68, C12orf43, C15orf40, C15orf61, C16orf86, C19orf73, C1QTNF4, C1orf54, C1orf56, C2CD3, C2orf69, C2orf80, C3orf49, C3orf62, C3orf70, C4orf36, C9orf78, CA14, CACNA1C, CACNA2D2, CADPS, CALCOCO1, CALCOCO2, CALML4, CAMK1, CAMKK2, CAMKV, CAMP, CAMTA2, CAND2, CAPN2, CARD19, CARMIL2, CASTOR1, CATSPER2, CATSPERE, CATSPERH, CATSPERZ, CAVIN1, CBX5, CCDC134, CCDC157, CCDC159, CCDC166, CCDC188, CCDC24, CCDC43, CCDC51, CCDC62, CCDC71, CCDC85B, CCDC88B, CCDC92, CCNDBP1, CCNYL1, CCS, CCSAP, CD164, CD2BP2, CD4, CD47, CDAN1, CDC16, CDC25A, CDC42BPB, CDC42BPG, CDC42SE1, CDCA5, CDH1, CDH3, CDIPT, CDK10, CDK12, CDK2AP1, CEBPZ, CELA1, CELF1, CELSR3, CENPE, CENPL, CEP128, CEP170, CEP250, CEP57L1, CEP85L, CERS1, CERS5, CERT1, CFAP119, CFL1, CGB3, CHAC2, CHADL, CHAMP1, CHEK2, CHMP1A, CHRDL2, CHRM4, CHRNA2, CHRNA3, CHRNA5, CHRNB4, CHST11, CHTF8, CIART, CIB2, CILP2, CIMAP1C, CIMIP7, CISD2, CKAP5, CKMT1A, CLIP1, CLK1, CLK3, CLN5, CLN6, CMTR2, CNIH2, CNIH3, CNIH4, CNOT1, CNOT12, CNP, CNPY4, CNTN2, COA4, COL7A1, COPRS, COPS2, COPS3, COPS6, COPS7A, COQ5, CORO1A, CORO6, COX14, COX16, COX5A, COX6A2, COX8A, COX8C, COXFA4L2, CPD, CPEB1, CPLX1, CPLX3, CPNE1, CPNE2, CPNE8, CPT1C, CRAT, CREB1, CREB3L4, CRHR1, CRLF3, CRTC2, CS, CSAD, CSDC2, CSGALNACT1, CSK, CSNK2A2, CSRNP2, CST6, CSTPP1, CTBP1, CTDP1, CTDSPL2, CTF1, CTRL, CTSF, CTSH, CTSK, CTSS, CTSW, CUL2, CWC22, CXXC4, CYB5D2, CYC1, CYP11A1, CYP1A1, CYP1A2, CYP2D6, DAB1, DAG1, DALRD3, DAND5, DAO, DARS2, DAZAP2, DBNDD1, DCAKD, DCC, DCTPP1, DCUN1D2, DDB2, DDIAS, DDX28, DDX55, DDX56, DEF8, DEGS1, DENND11, DENND4B, DENR, DEPDC1B, DESI1, DGCR6L, DGCR8, DGKA, DGKG, DGKQ, DGKZ, DHODH, DHX15, DHX38, DHX58, DIABLO, DIMT1, DIP2B, DLG2, DLST, DNAAF19, DNAH1, DNAH10, DNAJA4, DNAJB11, DNAJB13, DNAJB7, DNAJB9, DNAJC11, DNASE2, DNM3, DNMT3A, DOC2A, DOCK1, DOCK6, DOK2, DOK4, DOLK, DOLPP1, DPEP1, DPEP2, DPEP3, DPH1, DPH2, DPYD, DRAP1, DRC3, DRC4, DRC8, DRG1, DRG2, DSTYK, DUS2, DUSP18, DYNC2I2, DYTN, DZIP3, ECM1, EDC4, EDEM2, EDNRB, EEF1A2, EEF1AKMT3, EFCAB5, EFEMP2, EFL1, EFTUD2, EHBP1L1, EHHADH, EID1, EID3, EIF2AK2, EIF2B1, EIF2B2, EIF2D, EIF2S2, EIF3J, EIF4A2, EIF4E3, EIF5, EIF6, ELAVL3, ELL3, ELOVL7, EMB, EML6, EMP3, ENDOG, ENKD1, ENO3, EP300, EPB41, EPB42, EPHB4, EPHX2, EPO, EPOR, ERBB2, ERBB4, ERCC4, ERCC8, ERLEC1, ERP27, ERP29, ESD, ESRP2, ESYT1, ETV5, EVI2A, EVI2B, F2, FAM114A2, FAM120A, FAM120AOS, FAM169A, FAM170A, FAM180B, FAM184A, FAM186A, FAM187A, FAM216A, FAM219B, FAM222A, FAM89B, FANCA, FANCD2OS, FASTKD1, FASTKD4, FAU, FBN2, FBRS, FBXL19, FBXL20, FBXO11, FBXO24, FBXO28, FBXW12, FCF1, FCGR1A, FCGRT, FEM1B, FER, FERMT3, FES, FEZ2, FGF1, FGFRL1, FIBP, FIMP1, FIS1, FLRT1, FLT3LG, FMNL1, FMNL3, FMOD, FOS, FOSL1, FOSL2, FOXN2, FOXN4, FOXO3, FOXP1, FPR1, FPR2, FPR3, FRMD5, FRMD8, FSHB, FTCDNL1, FTL, FURIN, FUS, FZD6, GABPB1, GABPB2, GADD45GIP1, GAK, GAL3ST3, GALK2, GALNT10, GALNT2, GALNT4, GAPT, GAREM1, GAS6, GATAD2A, GATAD2B, GCK, GCOM1, GDF1, GDF5, GDPD3, GFAP, GFOD2, GGT6, GGT7, GID4, GIGYF1, GINS3, GIP, GIT1, GIT2, GJC1, GLB1L3, GLE1, GLI1, GLI4, GLT8D1, GLTP, GLYCTK, GMPPB, GNAI2, GNAT1, GNB2, GNGT2, GNL3, GOLGA1, GOLGA4, GOLGA6A, GOLGA6L4, GOLGA6L9, GOLM2, GOLPH3L, GON7, GOSR1, GOT2, GP1BA, GPATCH11, GPD1, GPLD1, GPN1, GPN3, GPR162, GPR52, GPR75, GPR84, GPX1, GRIA1, GRM3, GSDMA, GSDMB, GSDMD, GSPT1, GSS, GTF2A1, GTF2H3, GTF3C6, GYS1, H2AJ, H2BC18, H2BC5, H3C13, H3C14, H3C15, H4C16, HARBI1, HAX1, HCN4, HDDC3, HDGFL3, HEATR5B, HES3, HEXIM2, HIC1, HIGD1B, HIP1R, HIRIP3, HMG20A, HMGCR, HNRNPA1, HOMER2, HOOK2, HOXB2, HOXB3, HOXB4, HOXC4, HP, HPCAL4, HSBP1L1, HSCB, HSD17B11, HSD17B13, HSD17B14, HSD17B4, HSD17B6, HSD3B7, HVCN1, HYAL3, HYDIN, HYKK, HYPK, IDH3A, IDUA, IER2, IFT57, IFT81, IGFBP6, IHO1, IKZF3, IL17RC, IL17RE, IL17REL, IMPDH2, INCA1, ING4, INHBE, INKA1, INO80E, INPP4B, INPP5J, INPP5K, IP6K2, IPO11, IPO13, IQCF1, IQCH, IRAK2, IREB2, IRF3, ISCA2, ISLR2, ITCH, ITGA11, ITGA9, ITGAD, ITGAL, ITGAX, ITGB7, ITIH1, ITIH3, ITIH4, JMJD1C, JTB, JUP, KANSL1, KAT2A, KAT5, KATNB1, KBTBD4, KCNAB1, KCNE3, KCNG2, KCNH3, KCNJ11, KCNK7, KCTD10, KCTD13, KCTD16, KCTD18, KDM2B, KDM4A, KDM4B, KHDC1, KHK, KIAA0040, KIF18A, KIF1C, KIF22, KIF2C, KLHDC8B, KLHL20, KLHL21, KLHL22, KLHL8, KMT2E, KMT5A, KNTC1, KREMEN1, KRTCAP3, KYAT1, L3MBTL2, LAG3, LAMA4, LAMB2, LARS1, LCAT, LCMT2, LETMD1, LGR4, LHB, LIF, LIMA1, LIMK2, LIN7B, LIN7C, LIPT2, LLGL1, LMAN1L, LMX1B, LPAR2, LPAR5, LPL, LPXN, LRCH1, LRCH4, LRMDA, LRP1, LRP4, LRRC37A, LRRC37A2, LRRC8A, LRRFIP2, LRRN2, LTAP1, LTBP2, LTBP3, LY6H, LY6K, LYSET, LYSMD1, MACF1, MACROD1, MADD, MAEA, MAF1, MAIP1, MAN2A1, MAN2A2, MAN2B1, MAN2C1, MANBA, MAP1A, MAP1LC3A, MAP2K5, MAP3K11, MAP3K12, MAP3K13, MAP4, MAPDA, MAPK10, MAPK3, MAPKAP1, MAPT, MARVELD3, MAST1, MAU2, MAZ, MC1R, MCHR1, MCL1, MCM9, MDK, MDM4, MDN1, MED1, MED11, MED15, MED6, MED8, MED9, MEI1, MEP1B, MEPCE, METTL15, METTL21A, METTL5, MFAP1, MFAP3, MFSD2A, MGP, MIA3, MICAL1, MIEF1, MIEN1, MIGA2, MINDY1, MINDY2, MKRN2, MKRN2OS, MLF2, MLH3, MLLT11, MLX, MLXIP, MMAB, MOAP1, MOGAT3, MON1A, MORF4L1, MOSPD3, MPHOSPH9, MPI, MPPED2, MROH6, MRPL33, MRPL48, MRPL49, MRPS33, MSH6, MSL2, MST1, MST1R, MT2A, MTCH2, MTFP1, MTIF2, MTMR11, MTMR14, MTMR3, MTRFR, MTUS1, MUC17, MUS81, MUSTN1, MVB12B, MVK, MVP, MYBBP1A, MYBPC3, MYCL, MYDGF, MYG1, MYH7B, MYL11, MYL4, MYL5, MYL7, MYO15A, MYO1G, MYO1H, MYO3B, MYO5A, MYZAP, NACA, NAGA, NAT16, NCKAP5L, NCKIPSD, NCOA6, NCOR2, NCR3LG1, NDRG4, NDUFA13, NDUFA6, NDUFAF2, NDUFAF3, NDUFAF7, NDUFB2, NDUFS3, NDUFS5, NEGR1, NEIL1, NEK4, NEK9, NELL2, NEO1, NEUROD2, NF2, NFASC, NFATC2IP, NFATC3, NFIB, NFIX, NFKB1, NFYB, NICN1, NINJ1, NISCH, NKX1-1, NLRC5, NMB, NMD3, NME6, NMT1, NOB1, NOL9, NOSIP, NPC2, NPFF, NPIPB11, NPIPB12, NPIPB2, NPR1, NPTN, NR1H3, NR2E1, NRBF2, NRBP1, NRCAM, NRIP1, NRN1L, NRP1, NRXN1, NSF, NSRP1, NT5DC2, NT5DC3, NT5M, NUAK2, NUCB2, NUDCD3, NUDT9, NUP160, NUP188, NUP210L, NUPR1, NXPH4, NYAP1, OAS1, OASL, ODAD1, OGDH, OGFOD2, OPLAH, OPRD1, OR3A3, ORMDL3, OSBP2, OSTM1, OTUB1, OVOL1, P2RX1, P2RX3, P2RX4, P2RX7, P4HA3, P4HTM, PAAF1, PABPC4, PABPN1L, PACRG, PACS1, PACSIN3, PARD6A, PARP8, PBRM1, PBX3, PBX4, PCBP2, PCCB, PCDH17, PCDH7, PCGF3, PCLO, PCNX1, PCNX3, PCOLCE, PDE4D, PDE8A, PDIA3, PDSS2, PEAK1, PEMT, PEX12, PFDN5, PFKFB4, PFN1, PGAM2, PGAP3, PGF, PGM2L1, PHB1, PHETA2, PHF13, PHF2, PHF21A, PHF5A, PHF7, PHKG2, PHLPP2, PHOSPHO2, PI4KB, PIERCE1, PIEZO1, PIGG, PIH1D1, PIK3C2A, PIK3C2B, PILRB, PIM3, PIP4K2C, PITPNB, PITPNM2, PJA2, PKD2, PKN3, PLA2G15, PLBD1, PLCL2, PLD6, PLEC, PLEKHA7, PLEKHB1, PLEKHG5, PLEKHM1, PLEKHM3, PLEKHO1, PLIN3, PLK2, PLOD3, PLPPR2, PLXNB1, PM20D1, PMFBP1, PML, PMM1, PNKP, PNMT, PNPLA8, PNPO, POC1A, POC1B, POC1B-GALNT4, POC5, POLA2, POLD3, POLK, POLR2M, POLR3H, POMC, POP5, POP7, POU6F1, PPA2, PPARG, PPCDC, PPFIA3, PPIA, PPIE, PPIG, PPIL3, PPIL6, PPM1G, PPM1K, PPM1L, PPM1M, PPME1, PPP1CB, PPP1CC, PPP1R15B, PPP1R1B, PPP1R21, PPP1R26, PPP1R35, PPP2R2B, PPP3CA, PPP4C, PPP6C, PPT1, PRDX5, PRDX6, PRELID2, PRIM1, PRKAR2A, PRKD3, PRKN, PRMT1, PRMT2IP, PRMT7, PROCR, PROX2, PRR12, PRR13, PRR14, PRRG2, PRRT2, PRRX2, PRSS53, PRUNE1, PSEN1, PSKH1, PSMA4, PSMB10, PSMD3, PSMD6, PSMD9, PSME3IP1, PSME4, PTBP2, PTK2B, PTMS, PTOV1, PTPA, PTPMT1, PTPN13, PTPN23, PTPRF, PTPRS, PURB, PYM1, QARS1, QKI, QPCT, QPRT, QRICH1, R3HDM2, RAB10, RAB11FIP4, RAB13, RAB1B, RAB2A, RAB3D, RAB6A, RABEPK, RABGAP1L, RACGAP1, RAD18, RAD23A, RAD9B, RAF1, RAI1, RAMAC, RANBP1, RANBP10, RANGAP1, RAPSN, RARG, RASA3, RASD1, RBBP5, RBFA, RBKS, RBM26, RBM39, RBM4B, RBM6, RBMS2, RBMS3, RBX1, RC3H1, RCC1, RCCD1, RCN3, RCOR1, RDH16, REEP3, RELA, RETREG3, REV3L, RFT1, RFXANK, RGL3, RHOA, RHOF, RHOT1, RILPL1, RILPL2, RIMS1, RINT1, RIPOR1, RIPOR2, RNASEH2A, RNASEH2C, RNF111, RNF123, RNF167, RNF169, RNF185, RNF215, RNF40, RPA1, RPF2, RPL13, RPL13A, RPL41, RPP25, RPRD2, RPS11, RPS13, RPS17, RPS27, RPS6KA4, RPS6KL1, RRAGC, RRAS, RSL1D1, RSPRY1, RSRC2, RTN4, RTN4R, RUVBL2, RWDD3, S100A16, S100A5, S100A6, S100A7A, SAC3D1, SACK1C, SAFB, SAFB2, SAP30L, SART1, SAXO2, SBNO1, SCAF1, SCAMP2, SCAMP5, SCEL, SCGN, SCRIB, SCYL1, SDCCAG8, SDE2, SDK1, SEC11A, SEC14L2, SEC14L3, SECISBP2L, SELENOM, SEMA3G, SEMA6C, SEMA7A, SEPHS2, SEPTIN1, SERF2, SERINC4, SERPINC1, SERPINF1, SERPING1, SESN1, SESN2, SETD1B, SETD5, SETD6, SEZ6L2, SF3A1, SF3B2, SF3B4, SFMBT1, SGO2, SGSM2, SGSM3, SH2B3, SH2D4A, SH3GLB2, SH3RF2, SHARPIN, SHISA5, SHMT1, SHMT2, SIGLEC14, SIPA1, SIPA1L1, SKIC8, SKOR1, SLAIN1, SLBP, SLC10A6, SLC12A4, SLC12A9, SLC17A7, SLC25A11, SLC25A17, SLC25A20, SLC25A45, SLC25A46, SLC26A1, SLC26A6, SLC27A3, SLC27A4, SLC28A1, SLC35C1, SLC38A7, SLC39A1, SLC39A13, SLC39A8, SLC41A1, SLC41A2, SLC43A1, SLC43A3, SLC49A3, SLC4A1AP, SLC60A2, SLC61A1, SLC66A2, SLC6A16, SLC6A9, SLC71A2, SLC7A6, SLC7A6OS, SLC9B1, SLC9B2, SLC9C2, SLC9D1, SLFN14, SMAD3, SMARCD1, SMARCE1, SMDT1, SMG6, SMPD2, SMPD3, SMTN, SMUG1, SNAPIN, SNF8, SNRNP35, SNRNP70, SNU13, SNUPN, SNX11, SNX15, SNX17, SNX29, SNX3, SNX32, SNX7, SOAT2, SOCS1, SOX5, SP1, SP2, SP7, SPACDR, SPAG16, SPARCL1, SPATA2L, SPATA32, SPATA33, SPATS2, SPATS2L, SPCS1, SPDYC, SPG11, SPG7, SPHKAP, SPI1, SPINDOC, SPINK8, SPIRE2, SPN, SPNS1, SPNS2, SPOUT1, SPPL2C, SPRY2, SPRY4, SPRYD3, SPRYD4, SPTAN1, SPTBN1, SPTBN5, SRCAP, SREBF1, SRGAP3, SRPK2, SRR, SRRT, SSB, SSBP1, SSH1, SSH2, SSR3, ST13, ST3GAL3, ST6GALNAC6, STAB1, STAC3, STAG1, STARD3, STAT2, STAT5B, STAT6, STH, STIMATE, STIMATE-MUSTN1, STOML1, STON1, STON2, STRC, STRN, STX10, STX4, SUGP1, SUPT7L, SV2A, SVOP, SWSAP1, SYVN1, SZT2, TAC3, TAF5L, TAF6, TANGO2, TAOK2, TAPBPL, TARBP2, TARS2, TAS1R1, TATDN2, TBC1D10A, TBC1D10B, TBC1D13, TBCCD1, TBKBP1, TBX6, TCAP, TCF25, TCF4, TCHP, TCN2, TCTA, TCTN1, TCTN2, TDG, TEAD2, TEF, TEFM, TEX264, TFDP1, TFIP11, TFR2, TGM5, TGM7, THAP3, THAP5, THOC5, THOC7, THRB, THUMPD3, THYN1, TIGD3, TIMM10, TIPARP, TIPE2, TLCD3B, TLE4, TM6SF1, TM6SF2, TM7SF2, TMA7, TMBIM6, TMCC2, TMED10, TMED2, TMED3, TMED4, TMEM115, TMEM116, TMEM151A, TMEM175, TMEM178B, TMEM205, TMEM219, TMEM232, TMEM255B, TMEM40, TMEM53, TMEM62, TMEM81, TMEM89, TMIGD1, TMOD4, TMPRSS12, TMT1A, TMX2, TNFAIP8, TNFRSF13C, TNFRSF17, TNFRSF25, TNFRSF9, TNFSF4, TNN, TNNC1, TOB2, TOM1L2, TOP1MT, TOP3A, TOR2A, TOX, TP53BP1, TP53BP2, TP53INP2, TPM3, TPPP3, TPT1, TRAF3, TRAF3IP2, TRAFD1, TRAIP, TRANK1, TRAPPC2L, TRAT1, TREX1, TRIM35, TRIM4, TRIM56, TRIM69, TRIP6, TRIT1, TRMT2A, TRPC4AP, TRPT1, TRPV4, TSC22D4, TSEN2, TSFM, TSHR, TSKS, TSNAXIP1, TSPAN16, TSPAN31, TSR1, TSSK6, TTC14, TTC28, TTLL3, TTLL6, TUBA1A, TUBA1C, TUBGCP4, TVP23B, TWF2, TXNDC11, TXNL4A, TXNL4B, TXNRD1, TYW5, UBA7, UBAP2L, UBC, UBE2D3, UBE2G1, UBE2Z, UBE3B, UBL7, UBR1, UBR3, UBR7, UCN2, UCP2, UCP3, UFSP1, ULK3, UNC5D, UNC79, UNG, UPF3A, UQCC1, UQCC5, UQCRC1, URB2, USB1, USP19, USP20, USP38, USP4, UTP4, UVSSA, VAMP1, VAMP3, VGF, VIT, VKORC1, VMO1, VPS29, VPS33A, VPS37A, VPS37B, VPS45, VPS51, VPS8, VPS9D1, VRTN, VWC2L, WDR26, WDR6, WDR73, WDR76, WDR82, WDR97, WEE2, WHAMM, WNT3, WNT9B, XBP1, XPNPEP3, XPO6, XPO7, XRCC6, YIF1A, YIPF5, YJEFN3, YJU2B, YKT6, YLPM1, YPEL3, YTHDF2, ZBED6, ZBTB18, ZBTB37, ZBTB48, ZC2HC1C, ZC3H10, ZC3H11A, ZC3H7B, ZCCHC8, ZCWPW1, ZDHHC1, ZDHHC12, ZDHHC2, ZDHHC24, ZDHHC5, ZER1, ZFHX3, ZFP41, ZFP90, ZFP91, ZFPL1, ZFPM2, ZG16, ZMIZ2, ZNF136, ZNF141, ZNF19, ZNF23, ZNF276, ZNF3, ZNF319, ZNF350, ZNF384, ZNF385B, ZNF408, ZNF48, ZNF484, ZNF512, ZNF577, ZNF589, ZNF592, ZNF611, ZNF613, ZNF616, ZNF629, ZNF644, ZNF646, ZNF649, ZNF664, ZNF668, ZNF688, ZNF689, ZNF696, ZNF721, ZNF74, ZNF740, ZNF771, ZNF778, ZNF785, ZNF843, ZNHIT1, ZNHIT2, ZNRD2, ZNRF3, ZSCAN2, ZSCAN29, ZSWIM6, ZZEF1
